Paper: PMC9534059
Gene lists read by software from the paper's tables and supplementary files (Rummagene). Names were converted to human gene symbols, whatever the organism studied; row order is not kept.

Column: NIHMS1837776-supplement-4.xlsx-qPCR_Gene_Expression_Primers-Unnamed_0
Caption: on an Applied Biosystems QuantStudio 5 Real-Time PCR System. Primers can be located in **Supplementary Excel Table**
Genes (6): EGFR GABPA GABPB1 GUSB PRKAB1 TERT
